Gene lists read by software from the paper's tables and supplementary files (Rummagene). Names were converted to human gene symbols, whatever the organism studied; row order is not kept.

Genes (51): A2M, ACE, ACE2, ADA, ADAM12, ADAM28, ADAM8, ADAMTS13, ADIPOQ, ADM, AFP, AHR, AHSG, ALB, ANG, ANGPT1, ANGPT2, ANGPTL2, ANXA2, AOC3, APCS, APLN, APOA1, APOA2, APOA5, APOB, APOC2, APOC3, APOD, APOE, APOH, APOM, AREG, ATAD2, AVP, AXL, AZGP1, B2M, BCHE, BCL2, BDNF, BMP4, BMP7, BSG, C1R, C3, C3AR1, C4BPA, EFEMP1, FGF2, SELENOP
Column: mmc11.xlsx-Sheet1-Table_S11_List_of_408_biomarkers_and_377_drug_targets_that_were_detected_in_this_study
Caption: Supplemental Table S11

Genes (51): CCN2, CETP, CFB, CFD, CFH, CHGA, CHI3L1, CLU, COMP, CPB2, CR1, CRP, CSF1, CSF2, CSF3, CSTB, CTHRC1, CTNNB1, CTSD, CTSS, CX3CL1, CXCL1, CXCL10, CXCL12, CXCL13, CXCL14, CXCL16, CXCL5, CXCL8, CXCL9, CXCR3, DCN, DCXR, DKK1, DPP4, EDN1, EFNA2, EGF, EGFR, ENG, ENO2, EPHA2, EPO, ERBB3, F11, F2, F3, FABP3, FABP4, MMRN1, RPS6KA3
Column: mmc11.xlsx-Sheet1-Unnamed_1
Caption: Supplemental Table S11

Genes (50): ALCAM, IFNK, IFNL1, IGF1, IGF2, IGFBP1, IGFBP2, IGFBP3, IGFBP4, IL10, IL11, IL12B, IL15, IL16, IL17A, IL18, IL1A, IL1B, IL1RN, IL21, IL22, IL23A, IL24, IL27, IL2RA, IL32, IL33, IL34, IL37, IL38, IL4, IL5, IL6, IL6R, IL7, INHBA, IRS1, ITGAM, ITGB1, ITGB3, ITIH4, ITLN1, KDR, KITLG, KL, KLK1, KLK10, KLK13, KLK5, LUM
Column: mmc11.xlsx-Sheet1-Unnamed_2
Caption: Supplemental Table S11

Genes (51): ENPP2, MMP9, MPG, MPO, MUC6, NAMPT, NGF, NID2, NOS3, NPPA, NPY, NQO1, NTS, OLR1, ORM1, OSM, PAPPA, PCSK9, PDCD1, PDGFA, PDGFB, PDIA3, PECAM1, PEG10, PEPD, PF4, PFN1, PGF, PIGR, PLAT, PLAU, PLG, PLTP, PON1, POSTN, PPBP, PPIA, PRDX2, PRDX3, PRDX5, PRL, PROCR, PRTN3, PTGDS, PTH, PTX3, RBP4, REN, RETN, RNASE3, S100A12
Column: mmc11.xlsx-Sheet1-Unnamed_3
Caption: Supplemental Table S11

Genes (47): A1BG, AGT, ALDOB, AMBP, APOC1, C1QA, CA1, CD14, CDH13, CHL1, CST3, HPR, HRG, KRT14, LDHB, LRG1, NRP1, PROS1, QSOX1, SERPIND1, SPARCL1, TNC, TNF, TNFRSF11B, TNFRSF1A, TNFRSF1B, TNFRSF8, TNFSF10, TNFSF12, TNFSF13, TNFSF13B, TNNI3, TNNT2, TP53, TTR, TXN, TYMP, VCAM1, VEGFA, VEGFC, VIL1, VIM, VTCN1, VTN, VWF, XRCC5, YBX1
Column: mmc11.xlsx-Sheet1-Unnamed_4
Caption: Supplemental Table S11

Genes (51): C5, C5AR1, CADM1, CALCA, CALM3, CAMP, CASP3, CAT, CCL11, CCL17, CCL18, CCL2, CCL20, CCL21, CCL26, CCL3, CCL5, CCL8, CD163, CD200, CD24, CD276, CD4, CD40, CD40LG, CD44, CD59, CD5L, CD70, CD8A, CDH1, CEACAM3, GPLD1, HABP2, RARRES2, S100A8, S100A9, S100B, SCUBE1, SDC1, SELE, SELL, SELP, SERPINA1, SERPINA12, SERPINA3, SERPINB2, SERPINB3, SERPINE1, SFN, SHBG
Column: mmc11.xlsx-Sheet1-Unnamed_5
Caption: Supplemental Table S11

Genes (51): FASLG, FCN3, FGB, FGF21, FGF23, FLT1, FN1, FST, GAS6, GC, GDF15, GGH, GP6, GPC3, GPX3, GRN, GSN, GSR, HGF, HIF1A, HLA-G, HMGB1, HMOX1, HP, HPGDS, HPSE, HPX, HSP90AA1, HSPA4, ICAM1, ICAM3, IFNG, IL1RAP, ITIH3, ITPR2, LYVE1, SOD1, SOD2, SPINK1, SPP1, STK4, SYNPO2, TERT, TF, TGFA, TGFB1, TGM2, THBD, THBS1, TIMP1, TIMP2
Column: mmc11.xlsx-Sheet1-Unnamed_6
Caption: Supplemental Table S11

Genes (51): AMACR, ANPEP, CDH5, FBLN1, FCGR3A, FCN2, HSP90B1, HSPA5, IGFBP6, KLK6, KLKB1, KRT1, KRT10, KRT16, KRT19, KRT9, LAMP2, LASP1, LBP, LCN2, LDLR, LEP, LGALS3, LGALS3BP, LIF, LIPG, LMNB1, LPA, LTA, MAPT, MBL2, MCAM, MCM3, MCM4, MDK, MDM2, MGP, MICA, MIF, MMP1, MMP2, MMP3, MMP7, MMP8, ORM2, PF4V1, SAA1, SAA2, SAA4, SPARC, TGFBI
Column: mmc11.xlsx-Sheet1-Unnamed_7
Caption: Supplemental Table S11

Genes (51): ACE2, ADA, ADAM8, ADH7, ADIPOQ, ADM, AFP, AHR, AHSG, ALB, ANG, ANGPT1, ANGPT2, ANXA2, AOC3, APCS, APLN, APOA1, APOA2, APOA4, APOB, APOC3, APOE, APOH, AREG, ARL2, ATAD2, AVP, AXL, AZGP1, B2M, BCHE, BCL2, BDNF, BMP2, BMP4, BSG, C1QB, C1S, C3, C3AR1, C5, C5AR1, CALCA, CAMP, CASP3, CAT, CCL11, CCL2, FGF1, FGF2
Column: mmc11.xlsx-Sheet1-Unnamed_9
Caption: Supplemental Table S11

Genes (51): CCL20, CCL21, CCL22, CCL23, CCL3, CCL5, CCN2, CD163, CD200, CD24, CD276, CD4, CD40, CD40LG, CD44, CD46, CD58, CD59, CD70, CD8A, CDH1, CEACAM3, CELA1, CETP, CFB, CFD, CFH, CFI, CFP, CLU, CPB2, CR1, CRH, CRP, CSF1, CSF2, CSF3, CTNNB1, CTSD, CTSG, CTSS, CX3CL1, CXCL1, CXCL10, CXCL11, CXCL12, CXCL13, CXCL8, CXCR3, DBH, DCN
Column: mmc11.xlsx-Sheet1-Unnamed_10
Caption: Supplemental Table S11

Genes (51): DKK1, DPP4, EDN1, EGF, EGFR, ENG, EPHA1, EPHA2, EPO, ERBB3, F10, F11, F12, F13A1, F13B, F2, F3, F5, F8, FABP4, FAS, FASLG, FCAR, FGA, FGB, FGF21, FGF23, FGG, FLT1, FN1, FST, GAS6, GDA, GDF15, GHRL, GP6, GPC3, GPI, GRN, GSN, GSR, GUSB, HAMP, HCRT, HGF, HIF1A, HMGB1, HMOX1, HP, HPGDS, HPSE
Column: mmc11.xlsx-Sheet1-Unnamed_11
Caption: Supplemental Table S11

Genes (51): HSP90AA1, ICAM1, IFNG, IFNL1, IFNL3, IFNW1, IGF1, IGF2, IGFBP1, IGFBP2, IGFBP3, IL10, IL11, IL12A, IL12B, IL13, IL15, IL15RA, IL16, IL17A, IL17D, IL17F, IL18, IL19, IL1A, IL1B, IL2, IL20, IL21, IL22, IL23A, IL24, IL25, IL2RA, IL31, IL32, IL33, IL37, IL4, IL5, IL6, IL6R, IL7, IL9, INHBA, INPP5D, IRS1, ITGAM, ITGB1, ITGB2, ITGB3
Column: mmc11.xlsx-Sheet1-Unnamed_12
Caption: Supplemental Table S11

Genes (51): KDR, KITLG, KLK1, KLK5, KLK6, KLK8, KLKB1, KRT19, LASP1, LBP, LCN2, LDLR, LEP, LGALS3, LIF, LIPG, LPA, LTA, LTB, LTF, MAGEA4, MAPT, MBL2, MCM6, MDK, MDM2, MIA, MIF, MKI67, MMP1, MMP10, MMP2, MMP3, MMP7, MMP8, MMP9, MPO, NAMPT, NCAM1, NGF, NGFR, NOS3, NPY, NQO1, NTF3, OGA, OLR1, OSM, PAGE5, PCSK9, PDCD1
Column: mmc11.xlsx-Sheet1-Unnamed_13
Caption: Supplemental Table S11

Genes (51): PDGFA, PDGFB, PDGFC, PDGFD, PECAM1, PEPD, PGF, PLAT, PLAU, PLG, PON1, POSTN, PPIA, PRDX5, PRL, PRTN3, PTH, RBP4, REN, RENBP, ROBO1, S100A12, S100A8, S100A9, S100B, SDC1, SELE, SELL, SELP, SERPINA1, SERPINB2, SERPINB3, SERPINC1, SERPINE1, SERPINF1, SOD1, SOD2, SPP1, STK4, TERT, TF, TGFA, TGFB1, TGM2, THBD, THBS1, TNC, TNF, TNFRSF11B, TNFRSF1A, TNFRSF1B
Column: mmc11.xlsx-Sheet1-Unnamed_14
Caption: Supplemental Table S11

Genes (49): AGT, ANPEP, CA1, CD14, CPN1, CSF1R, ERN1, F7, F9, FCGR3A, GP1BA, HSP90B1, HSPA5, ICOSLG, KNG1, KRT6A, LCAT, LDHB, MASP2, NRP1, PROC, SAA1, SERPINA5, SERPINA6, SERPIND1, SERPING1, SPARC, TFRC, TNFRSF8, TNFSF10, TNFSF11, TNFSF12, TNFSF13, TNFSF13B, TNFSF4, TNNI3, TNNT2, TP53, TPO, TTR, TXN, TYMP, TYRP1, VCAM1, VEGFA, VEGFC, VTCN1, VWF, XRCC5
Column: mmc11.xlsx-Sheet1-Unnamed_15
Caption: Supplemental Table S11

Genes (20): ALCAM, AMACR, CDH5, CENPE, ENPP2, GALE, GGH, HBB, HGFAC, HSPG2, IGFBP6, IL1RAP, INHBC, ITPR2, LYVE1, MCAM, PLTP, PRG4, RPS6KA3, UTRN
Column: mmc11.xlsx-Sheet1-Unnamed_16
Caption: Supplemental Table S11

Genes (23): AFM, ANPEP, APOC1, APOM, C1S, C4BPB, C7, CLU, CPN1, CPN2, F10, F2, LYVE1, ORM1, PCYOX1, PIGR, PLG, PPBP, PROZ, QSOX1, RBP4, SERPIND1, VWF
Column: mmc19.xlsx-Sheet1-Table_S19_The_selected_biomarkers_validated_in_the_additional_cohort_using_PRM
Caption: Supplemental Table S19

Genes (54): AHR, AHSG, AOC3, APLN, APOA1, BDNF, C8A, CCL20, CCL22, CCL28, CCL5, CD163, CD4, CD40LG, CD46, CD8A, CFD, CLU, COMP, CRH, CXCL1, CXCL8, CXCL9, EGF, EGFR, FAS, FLT1, GAS6, HMGB1, IL12B, IL15RA, IL17A, IL1B, IL20, IL23A, IL6, IL7, KLK13, KLK6, LCN2, LEP, MMP1, MMP3, MMP9, PPBP, PSMD1, PTH, PTX3, RETN, RNASE3, S100A8, SERPINE1, TIMP1, TNFSF13B
Column: mmc1.xlsx-Sheet1-Table_S1_List_of_532_proteins_detected_by_antibody_microarray
Caption: Supplemental Table S1

Genes (53): ADAM28, ADIPOQ, ANG, B2M, C4B, C8B, CAMP, CCHCR1, CCL17, CCL2, CCL27, CCL4, CD200, CD40, CELA1, CFP, CHI3L1, CORT, CXCR3, DEFB4B, DPP4, EDN1, ENG, FCAR, GHRL, HAMP, HBD, IFNG, IL10, IL13, IL18, IL19, IL21, IL22, IL2RA, KITLG, KLK1, KLK5, MKI67, MPO, PEPD, PFN1, PRL, RBP4, RENBP, S100A9, S100B, TGFB1, TNFRSF11B, TNFRSF1A, TNFRSF8, TNFSF8, VEGFA
Column: mmc1.xlsx-Sheet1-Unnamed_1
Caption: Supplemental Table S1

Genes (51): ADA, ADAM8, APOB, APOC3, AXL, C6, C9, CALCA, CD276, CD58, CRP, CSTB, CTNNB1, CTSD, CX3CL1, CXCL10, DBI, DKK1, F2, FN1, GRN, HP, ICAM1, ICAM3, IL1A, IL2, IL25, IL36G, IL4, ITLN1, KLK10, KLK8, KRT16, LBP, LGALS3, MDM2, MGP, MIF, MUC6, PI3, PLAU, SELE, SELL, SELP, SERPINA3, SERPINA4, SERPINC1, TAT, TNF, TP53, TYMP
Column: mmc1.xlsx-Sheet1-Unnamed_2
Caption: Supplemental Table S1

Genes (50): A2M, APCS, APOE, APOH, AREG, AZGP1, BCL2, CALR, CD24, CD5L, CEACAM3, CR2, CXCL5, DBH, EPHA1, ERBB3, GPC3, GPX3, IGF2, IL32, IL33, ITIH4, LAP3, LGALS3BP, MDK, MIA, NGF, NID2, NPPA, NTF3, ORM1, PCSK9, PDGFA, PGF, POSTN, PROCR, REN, SDC1, SERPINB8, SHBG, STK4, TF, TGFA, TGM2, TPO, TXN, VEGFC, VIM, VTCN1, XRCC5
Column: mmc1.xlsx-Sheet1-Unnamed_3
Caption: Supplemental Table S1

Genes (52): AFP, ALB, ANGPT2, BGLAP, BMP7, BSG, BTD, C5, CAT, CCL11, CCL16, CGB2, CSF3, DLK1, EPHA2, FASLG, FGF19, FGF2, HEXB, HIF1A, HSP90AA1, IGF1, IGFBP3, IL6R, IRS2, ITGB1, ITGB3, KDR, KRT19, LIF, LMNB1, MICA, MMP2, MMRN1, MPG, NBR1, NCAM1, NT5C2, NTS, PDIA3, PIGR, PLG, PON1, SERPINA1, SERPINB3, SERPINF2, SOD2, SPINK1, SPP1, THBS1, TNC, VTN
Column: mmc1.xlsx-Sheet1-Unnamed_4
Caption: Supplemental Table S1

Genes (52): ACE, ADAM12, ADAMTS13, ADH7, ANXA2, ASL, ATAD2, BCHE, C4A, CCN2, CD59, CDH1, CES2, CIC, CSF1, CXCL11, CXCL13, EFNA2, FST, GC, GDA, GDF15, GPI, GPT, GSR, HGF, HPGDS, HPX, IFNL3, IGFBP2, IL15, IL5, KLKB1, KRT1, LASP1, LPA, MAGEA4, MMP8, PEG10, PF4, PNOC, ROBO1, SERPINA7, SERPINB2, TERT, THBD, TIMP2, TNFRSF1B, TNS3, TTR, VCAM1, YBX1
Column: mmc1.xlsx-Sheet1-Unnamed_5
Caption: Supplemental Table S1

Genes (51): APOA2, CCL19, CCL3, CCL4L2, CD44, CD70, CHGA, CR1, CXCL16, DCXR, EPHX1, EPO, FCN3, FGF1, HLA-G, HPSE, HSPA4, IFNK, IFNL2, IFNL3, IL12A, IL17B, IL17C, IL17D, IL17F, IL26, IL27, IL31, IL36A, IL36B, IL36RN, LRRFIP1, LTB, MCM6, OGA, PDGFA, PDGFB, PDGFC, PDGFD, PLAT, RBP1, RCOR3, TNFSF12, TNFSF13, TNFSF15, TNFSF4, TNFSF9, TYRP1, VIL1, VWF, XCL2
Column: mmc1.xlsx-Sheet1-Unnamed_6
Caption: Supplemental Table S1

Genes (50): APOA4, APOA5, APOC1, APOC2, APOC4, APOD, APOF, APOL1, APOL2, APOL5, APOL6, APOM, APOO, CCL1, CCL13, CCL14, CCL15, CCL18, CCL21, CCL23, CCL24, CCL25, CCL26, CCL3L1, CCL7, CCL8, CFH, CXCL12, CXCL14, CXCL17, CXCL6, EDA, FGF2, IFNW1, IL11, IL16, IL1RN, IL24, IL3, IL34, IL37, IL38, IL9, KITLG, LTA, TNFSF10, TNFSF11, TNFSF14, TNFSF18, XCL1
Column: mmc1.xlsx-Sheet1-Unnamed_7
Caption: Supplemental Table S1

Genes (53): ACE2, ADM, ANGPTL2, APOL3, APOL4, AVP, BMP2, BMP4, C3AR1, C4BPA, CALM3, CASP3, CETP, CPB2, CSF2, CTSG, CTSS, DCN, DSP, ENO2, F11, FABP4, FGF21, GOT2, GP6, GSN, GUSB, IGFBP1, IGFBP4, IL6ST, IRS1, LDLR, LTB4R, MBL2, NAMPT, NGFR, NOS3, NUDT6, OLR1, OSM, OTOR, PAPPA, PENK, PPIA, PRTN3, PTGDS, S100A12, SERPINA12, SERPINF1, SOD1, TFPI, TNNI3, TNNT2
Column: mmc1.xlsx-Sheet1-Unnamed_8
Caption: Supplemental Table S1

Genes (52): ANGPT1, C1QA, C1QB, C1QC, C1R, C1S, C2, C3, C5AR1, C7, C8G, CD79A, CFB, CFHR1, CFHR2, CFHR4, CFHR5, CFI, CR1L, ENHO, F10, F12, F13A1, F13B, F3, F5, F7, F8, F9, FABP3, FGA, FGB, FGF23, FGG, GPBP1, HCRT, HMOX1, INPP5D, ITGAM, ITGAX, ITGB2, KL, LIPG, MAP1LC3B, MAPT, MMP10, MMP7, NPY, PECAM1, RNLS, SCUBE1, TNNT3
Column: mmc1.xlsx-Sheet1-Unnamed_9
Caption: Supplemental Table S1

Genes (15): A2M, ANPEP, C4BPB, C7, CFHR2, CPN1, F10, F2, HABP2, LCAT, ORM1, PCYOX1, QSOX1, RBP4, SERPINA3
Column: mmc16.xlsx-candidateDF-Table_S16_Summary_of_the_multi-marker_panels_identified_with_machine_learning
Caption: Supplemental Table S16

Genes (22): APOC1, C1S, C7, CD5L, CFB, CLU, CPN2, F10, FBLN1, FGG, HSPG2, ICAM2, IGFBP2, JCHAIN, KLKB1, LGALS3BP, LUM, NRP1, PIGR, SERPIND1, TGFBI, VWF
Column: mmc16.xlsx-candidateDF-Unnamed_1
Caption: Supplemental Table S16

Genes (14): ANPEP, APOC1, APOM, F10, F12, FUCA1, HSPG2, IGF1, LYVE1, PIGR, PLG, PROZ, TGFBI, VWF
Column: mmc16.xlsx-candidateDF-Unnamed_2
Caption: Supplemental Table S16

Genes (24): APOA2, APOC1, APOM, C3, C4BPA, CAMP, CD5L, CFI, CLU, CPN2, FCN3, GC, HSPG2, IGFBP2, JCHAIN, LUM, MASP2, NRP1, PLG, PON3, PPBP, SPARC, THBS1, VWF
Column: mmc16.xlsx-candidateDF-Unnamed_3
Caption: Supplemental Table S16

Genes (14): AFM, APOC1, C4B, C9, CLU, HSPG2, IGFBP2, ITIH4, LUM, PLG, PPBP, PROZ, SERPINA1, SERPINA3
Column: mmc16.xlsx-candidateDF-Unnamed_4
Caption: Supplemental Table S16

Genes (31): AGT, APCS, APOM, C1RL, C2, C3, C4BPA, C4BPB, C5, C6, CD5L, CDH5, CPB2, CPN1, CPN2, EFEMP1, F13B, F7, FBLN1, GC, HP, HSPG2, JCHAIN, KLKB1, MCAM, PLG, RBP4, SAA1, SERPINA10, SERPIND1, SPARC
Column: mmc16.xlsx-candidateDF-Unnamed_5
Caption: Supplemental Table S16

Genes (113): A1BG, ALB, AMBP, APCS, APOA1, APOA2, APOB, APOC1, APOC3, APOM, ATRN, BCHE, BTD, C18orf63, C1R, C1S, C2, C3, C4A, C4B, C4BPA, C4BPB, C5, C6, C8G, C9, CAMP, CFB, CFHR1, CFHR2, CFHR5, CFI, CLU, CNDP1, CPN1, CPN2, CRTAC1, CTBS, ERN1, F10, F11, F12, F13B, F2, F7, F9, FCN2, FCN3, FETUB, GALE, GAS6, GC, GGH, GPLD1, GUF1, GUSB, HABP2, HBG1, HGFAC, HP, HPR, HRG, ICAM3, IFNW1, IGF1, IGF2, IGFALS, IGFBP3, IL1RAP, INHBC, ITIH1, ITIH2, ITIH4, KLKB1, KNG1, KRT1, KRT10, KRT14, KRT2, KRT6A, KRT86, KRT9, LCAT, MAN1A1, MASP2, MSN, MST1, ORM1, PGLYRP2, PLG, PNOC, PON1, PON3, PRG4, PROC, PROS1, PROZ, RBP4, RPS6KA3, S100A8, SELENOP, SERPINA10, SERPINA3, SERPINA4, SERPINA5, SERPIND1, SERPINF1, SERPING1, SPP2, TF, TTR, ZGRF1, ZNF814
Column: mmc14.xlsx-cluster-Table_S14_Hierarchical_cluster_analysis_of_DEPs_in_the_discovery_cohort
Caption: Supplemental Table S14

Genes (162): A2M, ABI3BP, ACE, ACTB, ADAM28, ADAMTS13, ADIPOQ, ALCAM, ALDOB, ANGPT1, ANPEP, AOC3, APOA5, APOD, APOL2, APOL3, APOO, ARL2, ATAD2, BMP2, BMP4, C1QA, C1QB, C1QC, C7, CADM1, CALM3, CCL1, CCL13, CCL21, CCL23, CCL24, CCL26, CCL8, CD14, CD163, CD4, CD44, CD46, CD5L, CD70, CDH13, CDH5, CDHR2, CENPE, CES2, CETP, CFD, CFP, CHL1, CLEC3B, COLEC11, CP, CPB2, CR1L, CRP, CSF1R, CSF3, CST6, CTHRC1, CTSS, CXCL14, CXCL17, DBH, DCN, DCXR, DPP4, DYNC1H1, ECHS1, ECM1, EFEMP1, ENO2, ENPP2, EPHA2, EPHX1, FABP4, FBLN1, FCGBP, FCGR3A, FGA, FGF1, FGG, FN1, FUCA1, GDA, GLIPR2, GLUD1, GP5, GPBP1, GPT, GPX3, GSN, HSP90B1, HSPG2, ICAM2, ICOSLG, IFNA1, IGFBP2, IGFBP4, IL1RN, IL25, IL3, IL34, IL36A, IL36B, INPP5D, ITIH3, KITLG, KL, KLK5, L1TD1, LGALS3BP, LIPG, LUM, LYVE1, MBL2, MCAM, MMP1, MMP10, NEXN, NRP1, OLR1, OSM, PDGFB, PENK, PF4V1, PFN1, PI16, PIGR, PLAT, PLTP, PPBP, PPIA, PROCR, PRTN3, PTGDS, QSOX1, RENBP, RNASE3, RNLS, S100A12, SERPINA6, SERPINA7, SFN, SHBG, SPARC, ST3GAL6, SYNPO2, TAT, TGFBI, THBS1, THBS4, TIMP1, TMEM198, TNC, TNNT3, TNS3, TNXB, VASN, VIL1, VWF, YBX1
Column: mmc14.xlsx-cluster-Unnamed_6
Caption: Supplemental Table S14

Genes (28): AGT, APMAP, APOH, C1RL, EDA, FGB, HSPA5, LAMP2, LBP, LCN2, LCP1, LTA, MASP1, MINPP1, MMP9, MMRN1, PCYOX1, PEPD, PRDX2, RARRES2, S100A9, SAA1, SAA2, SAA4, SERPINA1, SPARCL1, STXBP5, TFRC
Column: mmc14.xlsx-cluster-Unnamed_12
Caption: Supplemental Table S14

Genes (89): ADIPOQ, AGT, AHSG, ALCAM, ANGPT1, ANPEP, AOC3, APCS, ARL2, ATAD2, BMP2, BMP4, C1QB, CCL21, CCL23, CD14, CD163, CD4, CD44, CD46, CD70, CDH5, CENPE, CETP, CFD, CFP, CLU, CRP, CSF1R, CSF3, CTSS, DBH, DCN, DPP4, ENPP2, EPHA2, ERN1, F13B, FABP4, FCGR3A, FGA, FGB, FGF1, FGG, FN1, GDA, GGH, GP1BA, GSN, HSP90B1, HSPG2, ICOSLG, IGFBP2, IL25, INPP5D, KLK5, KNG1, LBP, LCN2, LIPG, LTA, LYVE1, MCAM, MMP1, MMP10, MMP9, NRP1, OLR1, OSM, PDGFB, PEPD, PLAT, PLTP, PPIA, PRG4, PRTN3, RENBP, S100A12, S100A8, S100A9, SAA1, SERPINA1, SERPINA6, SERPINF1, SPARC, TFRC, THBS1, TNC, VWF
Column: mmc15.xlsx-Sheet1-Unnamed_1
Caption: Supplemental Table S15

Paper: PMC10316086 (part 2 of 2)
